Paper: PMC3490983
Source: Rummagene, which extracts columns of genes from supplementary tables. Genes are given as human symbols even where the study used another organism, and not in the table's order.

Column: 1471-2229-12-167.nxml--Generation; 1471-2229-12-167.pdf-2-Generation
Caption: a notable bias to fusions of the chromosome 2 right arm (Figure 6, Table **3**)  Fusions of the right arms of chromosome 2 of tert/nbs1 and tert mutant Arabidopsis plants as revealed by FISHGen.G3G4G5G6
Genes (5): BAG6 C6orf47 CLIC1 GPANK1 PRB3
